Paper: PMC7846774
Source: Rummagene, which extracts columns of genes from supplementary tables. Genes are given as human symbols even where the study used another organism, and not in the table's order.

Column: 42003_2021_1648_MOESM5_ESM.xlsx-Figure_4BC-Unnamed_0
Caption: the source and sequencing data can be found in the file entitled Supplementary Data **2**  Supplementary Data 2
Genes (7): GKN1 F8 F2 F3 ATP5PF F7 F5
